Paper: PMC9387930
Gene lists read by software from the paper's tables and supplementary files (Rummagene). Names were converted to human gene symbols, whatever the organism studied; row order is not kept.

Column: pntd.0010672.s005.docx-0-Gene
Caption: the manufacturer’s instructions as described previously [28, 29]. The sgRNA sequences are listed in **S1 Table**  sgRNA sequences for each target gene.(DOCX)  Click here for additional data file
Genes (9): ANKRD33, CBLL2, CLEC12A, IPO5, R3HDML, RNF141, SEC61A1, SGSH, SULT1A4
